Paper: PMC4829354
Gene lists read by software from the paper's tables and supplementary files (Rummagene). Names were converted to human gene symbols, whatever the organism studied; row order is not kept.

Column: v1.xml-Table_1-Gene
Genes (16): ATP5MK, IRAK1, IRF5, ITGAM, JAZF1, KDM4C, NCF2, PCNX3, PRPS2, RABGAP1L, SLC12A1, SLC22A12, STAT4, TNIP1, TNPO3, WDFY4
